Gene lists read by software from the paper's tables and supplementary files (Rummagene). Names were converted to human gene symbols, whatever the organism studied; row order is not kept.

Genes (17): ARL15, SLC7A2, ARHGEF12, RNF25, HMCN2, SH3PXD2B, SLC67A1, CARMIL1, GRM4, GIPR, MC4R, POU2F3, CCND2, OSBPL5, NUDT3, TMEM80, CPNE5
Column: 12711_2023_Article_815.nxml--Unnamed_10; 12711_2023_Article_815.pdf-7-Gene
Caption: variants and the genes that contained these variants were identified as candidate genes. Table **4**  Candidate variants identified for the genome-wide significant lead GWAS SNPs based on pCADD scoresENSSSCG00000004911MC4RHMCN2TMEM80SLC22A18OSBPL5CCND2GIPRCARMIL1GRM4CPNE5NUDT3ARHGEF12POU2F3ENSSSCG00000030269ARL15ENSSSCG00000016898SH3PXD2BSLC7A2ENSSSCG00000042976RNF25

Genes (13): DPYSL3, ADAMTS18, CALD1, ENPP2, ITGA1, TNRC6C, CDKL2, PIK3C2A, ESM1, INTS3, POU2F3, SLC67A1, QNG1
Column: 12711_2023_815_MOESM3_ESM.docx-0-seqSNP_6
Caption: (for results on regions that were significant at the chromosomal level, see Additional file **3**)  Additional file 3: Table S6. List of candidate variants for chromosome-wide significant lead GWAS SNP identified using pCADD scores. Top pCADD SNP for each lead GWAS SNP found to be significant at the chromosome wide level [66-72]

Paper: PMC10268370
